Paper: PMC11910597
Source: Rummagene, which extracts columns of genes from supplementary tables. Genes are given as human symbols even where the study used another organism, and not in the table's order.

Column: 41408_2025_1251_MOESM2_ESM.pdf-2-Unnamed_7
Genes (7): HMOX1, HEXIM1, FLT3, CDK4, BCL2, CDK6, MYC
